Paper: PMC11609651
Source: Rummagene, which extracts columns of genes from supplementary tables. Genes are given as human symbols even where the study used another organism, and not in the table's order.

Column: main.nxml-Table_1-Unnamed_0
Genes (16): KRT9, KRT3, KRT17, KRT19, KRT16, KRT20, KRT1, KRT5, KRT4, KRT7, KRT10, KRT23, KRT24, KRT15, KRT18, KRT14
